Paper: PMC8093890
Source: Rummagene, which extracts columns of genes from supplementary tables. Genes are given as human symbols even where the study used another organism, and not in the table's order.

Column: mmc2.xlsx-Sheet1-Unnamed_0
Genes (10): CD14, CD33, CD4, CD44, CD8A, CEACAM8, MRC1, NT5E, PTPRC, THY1
